Source: Rummagene, which extracts columns of genes from supplementary tables. Genes are given as human symbols even where the study used another organism, and not in the table's order.

Genes (30): BLOC1S6, PLCG2, IL21, NKX2-5, CORO1A, PIK3R1, TICAM1, IKBKB, RHOH, ADAM17, LCK, MCM4, ISG15, PRKCD, WIPF1, CD27, RPSA, UNC119, LRBA, TBK1, PIK3CD, CARD11, GATA2, TTC7A, STK4, MALT1, MTHFD1, IL36RN, PGM3, CR2
Column: v1.xml-Table_2-Gene_name_HUGO

Genes (5): MST1, CR2, CD27, TICAM1, BLOC1S6
Column: v1.xml-Table_2-Alt_gene_name

Paper: PMC4582650
